Paper: PMC7038534
Gene lists read by software from the paper's tables and supplementary files (Rummagene). Names were converted to human gene symbols, whatever the organism studied; row order is not kept.

Column: 12920_2019_650_MOESM1_ESM.docx-0-Gene
Caption: For KARE data, PLINK **1**  Additional file 1: Table S1. Reported genes identified by HisCoM-PCA (the first PC) for type 2 diabetes. Table S2. Reported genes identified by HisCoM-PCA (the first PC) for blood pressure. Figure S1. Summary for number of SNPs in each gene excluding genes with one SNP. Figure S2. Summary of significant results from GSA-SNP2, MAGMA and HisCoM-PCA for four phenotypes: T2D, HT, SBP and DBP
Genes (8): CDKN2A, CACNA1C, CDKN2B, TNF, TNFSF4, MTNR1B, TCF7L2, KCNJ11

Column: 12920_2019_650_MOESM1_ESM.docx-1-Gene
Genes (8): CACNA1C, ULK3, SCNN1B, CSK, SELE, ATP2B1, PPARA, ADRA1B

Column: 12920_2019_650_MOESM1_ESM.docx-2-Gene
Genes (10): UBE3C, BACE1, CYP11B1, NEDD4L, CSK, ULK3, CYP11B2, ADRA1B, KCNJ11, ATP2B1

Column: 12920_2019_650_MOESM1_ESM.docx-3-Gene
Genes (14): GNA14, CSK, NEDD4L, AGTR1, ADRA1B, BACE1, RYR2, CACNA1S, CACNA1C, ATP2B1, UBE3C, PPARA, CYP11B1, ULK3
